Paper: PMC10220490 (part 2 of 2)
Gene lists read by software from the paper's tables and supplementary files (Rummagene). Names were converted to human gene symbols, whatever the organism studied; row order is not kept.

Column: mmc6.xlsx-Sheet3-Unnamed_1
Caption: Supplemental Table S6
Genes (744): ABI1, ABL2, ACOT8, ACOX1, ACTL6A, ACTN1, ACTN2, ACTR10, ACTR1A, ACTR1B, ACTR2, ACTR3, ADAM17, ADAP1, ADI1, ADRM1, AHSA1, AIP, AK9, AKT1, AKT1S1, AKT2, ALDOC, ALG1, ANAPC1, ANAPC10, ANAPC16, ANAPC2, ANAPC4, ANAPC5, ANK3, ANKRD27, AP1G2, AP1S1, AP2A1, AP2A2, AP2M1, AP2S1, AP3B1, AP3M1, AP3M2, AQR, AR, ARCN1, ARF6, ARHGEF6, ARID2, ARID4B, ARIH1, ARMC8, ARPC1B, ARPC2, ASAP1, ASCC1, ASCC2, ASPM, ATG7, ATP2B4, ATP5F1C, ATP5F1D, ATP5F1E, ATP5MC3, ATP5ME, ATP5MG, ATP6V0A2, ATP6V0D1, ATP6V1F, ATP7A, AURKA, BABAM1, BAG2, BAK1, BAMBI, BATF, BCAR1, BECN1, BLM, BLOC1S1, BMI1, BMPR2, BOP1, BPTF, BRCC3, BRD7, BRIP1, BSG, BUB1, BUD31, BYSL, C1GALT1, CAB39, CALM2, CAMK2B, CAMKK2, CAND1, CANX, CAPN1, CASP8, CAT, CAV1, CCDC22, CCDC91, CCDC93, CCNA2, CCNB1, CCNB2, CCT2, CCT3, CCT4, CCT5, CCT6A, CCT7, CCT8, CDC16, CDC20, CDC34, CDC37, CDC40, CDC42, CDC5L, CDCA8, CDK1, CDK2, CDK5, CDK5RAP2, CDK6, CEP55, CERS5, CHD5, CHORDC1, CHPT1, CIAO2B, CIAPIN1, CLU, CMPK1, CNOT1, CNOT2, CNOT9, COG1, COG2, COG6, COLGALT1, COMMD1, COMMD10, COMMD3, COMMD4, COPA, COPB1, COPB2, COPS2, COPS4, COPS5, COPS6, COPS7A, COPS7B, COX15, COX4I1, COX5A, COX5B, COX6A1, COX6C, COX7C, COXFA4, CPLX1, CPSF1, CPSF3, CRBN, CREBBP, CRK, CRKL, CS, CSE1L, CSTF1, CTDP1, CTNNB1, CTR9, CTTNBP2NL, CUL4A, CUL5, CYC1, CYCS, CYFIP1, CYP51A1, DAP3, DAXX, DCAF1, DCP2, DCTD, DCTN2, DCUN1D1, DCUN1D2, DDX18, DDX20, DDX49, DDX56, DERA, DERL1, DHCR24, DHDDS, DHX15, DHX37, DHX38, DHX8, DIMT1, DKC1, DLGAP5, DMAP1, DNAAF10, DNAJA1, DNAJA2, DNAJC10, DNAJC2, DNMT1, DNTTIP2, DOCK1, DPF2, DPM1, DYNC1H1, DYNC1LI1, DYNLL1, EBP, ECSIT, ECT2, EED, EEF1E1, EEFSEC, EIF1AX, EIF2AK2, EIF2S1, EIF2S2, EIF2S3, EIF3A, EIF3B, EIF3C, EIF3CL, EIF3D, EIF3E, EIF3F, EIF3G, EIF3H, EIF3J, EIF3K, EIF3L, EIF3M, EIF4A1, EIF4A2, EIF4EBP1, EIF4G1, EIF6, ELP2, EMC2, ENO2, ENO3, EPRS1, ERBB2, ERBB3, ERC1, ERCC2, ERCC3, ERCC4, ERO1A, ESF1, EXOC3, EXOC4, EXOC5, EXOC6, EXOSC2, EXOSC4, EXOSC5, FAH, FAU, FBL, FKBP1A, FKBP4, FN1, FRAS1, FTSJ3, FXR1, G3BP2, GADD45GIP1, GALC, GEMIN2, GEMIN4, GEMIN6, GET4, GINS3, GLA, GLB1, GLRX5, GNA11, GNAI2, GNAI3, GNB1, GNL2, GNL3L, GPAA1, GPNMB, GRB2, GRWD1, GSPT1, GTF2A2, GTF2B, GTF3C1, GTF3C2, GTF3C3, GTPBP4, H2AC18, HAUS1, HAUS3, HAUS6, HDAC1, HDAC3, HDAC6, HGS, HNRNPA1, HNRNPA2B1, HNRNPA3, HNRNPR, HSCB, HSP90AA1, HSP90AB1, HSPA4, HSPA5, HSPH1, IARS1, ICA1, IDH3A, IDH3B, IFIT5, IFT74, IGF2R, IGFBP2, IKBKG, IMMT, IMP4, INO80E, INTS13, IPO8, IRAK1, IRS1, IST1, ITGAV, KARS1, KATNA1, KIF11, KIF15, KIF20A, KIF23, KIF5A, KIF5B, KIF5C, KLC1, KMT2A, KMT2C, KNSTRN, KPNA1, KPNB1, KRAS, KYAT3, LAGE3, LAMTOR1, LAMTOR3, LAMTOR4, LATS1, LDHA, LPCAT1, LPCAT2, LSG1, LSM1, LSM2, LSM3, LSS, LTV1, MADD, MAEA, MAGOHB, MAN1A2, MAP3K7, MAPK14, MAPK3, MBD2, MCAT, METTL1, MGAT1, MIA2, MLPH, MOB1B, MORF4L1, MPHOSPH10, MRPL1, MRPL11, MRPL12, MRPL13, MRPL14, MRPL15, MRPL16, MRPL17, MRPL18, MRPL19, MRPL2, MRPL21, MRPL22, MRPL23, MRPL24, MRPL27, MRPL28, MRPL3, MRPL30, MRPL33, MRPL34, MRPL37, MRPL38, MRPL39, MRPL4, MRPL40, MRPL41, MRPL42, MRPL43, MRPL44, MRPL47, MRPL51, MRPL52, MRPL54, MRPL55, MRPL58, MRPL9, MRPS10, MRPS11, MRPS12, MRPS14, MRPS15, MRPS16, MRPS17, MRPS18A, MRPS18B, MRPS18C, MRPS2, MRPS23, MRPS24, MRPS25, MRPS27, MT-ATP6, MT-CO1, MTOR, MTR, MYD88, NAA35, NAPG, NBN, NCAPD2, NCAPG, NCBP1, NDC80, NDEL1, NDUFA13, NDUFA2, NDUFA3, NDUFA7, NDUFA8, NDUFAB1, NDUFAF3, NDUFAF4, NDUFB1, NDUFB10, NDUFB3, NDUFB6, NDUFB7, NDUFB9, NDUFC2, NDUFS3, NDUFS5, NECAP1, NEDD4L, NEK7, NFKB1, NFKB2, NFKBIA, NHP2, NIFK, NOC2L, NOL12, NOP14, NOP2, NOP53, NOP56, NOP58, NUB1, NUP107, NUP133, NUP155, NUP205, NUP214, NUP54, NUP88, NUP98, OPTN, OSGEP, PBX1, PCNA, PDCD6, PDHB, PDPK1, PEF1, PFDN1, PHF10, PHKB, PI4KA, PIK3C2A, PIK3CB, PMF1, PNO1, POLA1, POLA2, POLD2, POLR1A, POLR1B, POLR2D, POLR2E, POLR2G, POLR2J, POLR3B, POLR3E, POP1, POP7, PPAN, PPIB, PPIH, PPP1CA, PPP1CB, PPP1R10, PPP2R1A, PPP2R1B, PPP2R2A, PPP2R2C, PPP4R1, PPP4R2, PRDX5, PREB, PRKAA1, PRMT5, PRPS1, PRPS2, PSMA1, PSMA2, PSMA5, PSMA6, PSMA7, PSMA8, PSMB1, PSMB2, PSMB3, PSMB4, PSMB5, PSMC1, PSMC2, PSMC3, PSMC4, PSMC5, PSMC6, PSMD1, PSMD11, PSMD12, PSMD13, PSMD14, PSMD3, PSMD4, PSMD7, PSMG3, PTPN1, PTPN6, PWP1, QARS1, RAB11A, RAB27A, RAB8A, RACK1, RAD1, RAD23A, RAD23B, RAD51AP1, RAE1, RAF1, RALBP1, RANBP2, RANGAP1, RBCK1, RBM15, RBM28, RCC1, RELA, RFC2, RFC4, RHOA, RIPK1, RMDN3, RNPS1, RPEL1, RPL10A, RPL11, RPL12, RPL13, RPL13A, RPL14, RPL15, RPL18, RPL18A, RPL19, RPL21, RPL22, RPL23, RPL23A, RPL24, RPL26, RPL27, RPL27A, RPL28, RPL29, RPL3, RPL31, RPL32, RPL34, RPL35, RPL36, RPL36AL, RPL37, RPL37A, RPL38, RPL3L, RPL4, RPL5, RPL6, RPL7, RPL7A, RPL8, RPL9, RPP25, RPP38, RPS10, RPS11, RPS12, RPS13, RPS14, RPS15, RPS15A, RPS18, RPS19, RPS2, RPS20, RPS23, RPS24, RPS25, RPS26, RPS27A, RPS29, RPS3, RPS3A, RPS4X, RPS5, RPS6, RPS6KA1, RPS9, RPTOR, RRAGB, RRAGC, RRAGD, RRS1, SAR1B, SCFD1, SDC2, SEC13, SEC23A, SEC61A1, SF3A1, SF3A2, SF3B1, SF3B2, SF3B3, SF3B4, SKIC2, SKP1, SLC25A4, SLC25A6, SMARCA2, SMARCA4, SMARCC1, SMC1A, SMG1, SMG7, SNF8, SNRPC, SNRPD1, SNU13, SNX2, SPAG5, STAT1, STAT5A, STAU1, STIP1, STX10, STX6, STX7, SUPT4H1, TAB1, TAF12, TELO2, TF, TGM2, TIMM10, TIMM13, TIMM17B, TIMM23, TKTL2, TMED10, TMED2, TOR1A, TP53BP1, TRAPPC4, TRIM23, TSG101, TUBA1B, TXN2, UBA1, UBA52, UBA6, UBC, UBE2D2, UBE2J1, UCKL1, UMPS, UQCC1, UQCR10, UTP18, VAMP7, VCP, VDAC1, VPS16, VPS50, VPS51, WASHC2A, XTBD1, YIPF1, YIPF2, YIPF3, YWHAE

Column: mmc6.xlsx-Sheet3-Unnamed_2
Caption: Supplemental Table S6
Genes (724): ACOX3, ACTN2, ACTN4, ACTR1A, ACTR1B, ACTR5, ALG13, ANAPC2, ANAPC4, ANAPC5, ANAPC7, AP1M1, AP1M2, AP1S1, AP2A2, AP2B1, AP3M1, AP3S1, AP4B1, ARF6, ARHGEF7, ARNT, ARPC1B, ARPC2, ARPC3, ARPC4, ARPC5, ARPC5L, ASCC3, ATP5F1E, ATP5MC3, ATP5ME, ATP5MG, ATP5MK, ATP5PB, ATP5PD, ATP5PO, ATP6V1B2, ATP6V1F, ATP6V1G1, BABAM2, BCL2L1, BECN1, BID, BLOC1S5, BRD7, BUB1B, CALM2, CAMK2B, CAMK2D, CAPNS1, CAV1, CCT6A, CDC16, CDC20, CDC23, CDC27, CDC40, CDCA8, CDK1, CDK6, CDKN1A, CENPE, CEP55, CKS2, CNOT3, COG2, COG5, COG8, COMMD2, COMMD3, COMMD4, COMMD5, COMMD6, COMMD7, COMMD9, COPB1, COPB2, COPE, COPG1, COPS4, COPS5, COPS6, COPS7A, COPS7B, COPS8, COPZ1, COXFA4, CPLX3, CPSF7, CSK, CSNK1D, CSTF2, CSTF2T, CUL4A, CUL5, CWF19L1, CYFIP1, DAXX, DCAF11, DCAF6, DCTN4, DCTPP1, DDX49, DHX16, DHX38, DHX8, DOCK1, DPM3, DTNBP1, DYNC1LI2, DYNLL1, E2F4, EBP, ECI2, EDC3, EIF2S3, EIF3CL, EIF3D, EIF3F, EIF3G, EIF3H, EIF3L, EIF3M, EIF4A1, EIF4A2, EIF4H, ELMO2, ELMO3, EMC3, EMC8, ENOPH1, EPN1, EPRS1, ERBB2, ERBB4, ERCC4, ERLEC1, ERP44, EXOC6, EXOC7, EXOSC6, FADD, FAHD1, FBL, FBXO5, FKBP4, FNTA, FREM2, FXR2, GALNT6, GBA1, GEMIN2, GEMIN4, GEMIN7, GEMIN8, GGA1, GGA3, GID8, GLB1, GNAI3, GNB2, GNB4, GPS1, GSPT2, GTF2E2, GTF3C4, H2AX, H2BC18, H3-3A, H3C15, H4C1, HAUS3, HAUS8, HDAC1, HDAC2, HEXA, HEXB, HMGXB4, HMMR, HNRNPA3, HNRNPC, HSP90AA1, HSP90AB1, HSP90B1, HSPA14, HSPA1B, HSPA2, HSPA4, HSPA5, HSPA8, HSPA9, HSPB1, HSPD1, HSPH1, HYOU1, IARS1, IDH3G, IFT81, ILK, IMP4, INTS14, ISCA1, ITGA5, ITPA, JUNB, KATNB1, KIF20A, KIF23, KLC3, KPNB1, KTI12, KYNU, LARS1, LPCAT3, LSM3, LSM7, LSM8, LSS, LTF, MAD2L1, MAPK3, MAPK8IP3, MARCKS, MARS1, MBD3, MCM2, MCM4, MCM5, MGAT1, MGAT2, MLST8, MMS19, MOB1B, MRE11, MRPL15, MRPL16, MRPL17, MRPL19, MRPL21, MRPL22, MRPL23, MRPL24, MRPL27, MRPL28, MRPL3, MRPL30, MRPL33, MRPL34, MRPL37, MRPL38, MRPL4, MRPL40, MRPL41, MRPL42, MRPL43, MRPL44, MRPL47, MRPL48, MRPL49, MRPL50, MRPL52, MRPL53, MRPL54, MRPL55, MRPL57, MRPL58, MRPL9, MRPS10, MRPS11, MRPS12, MRPS14, MRPS15, MRPS16, MRPS18A, MRPS18C, MRPS2, MRPS22, MRPS24, MRPS25, MRPS26, MRPS27, MRPS28, MRPS30, MRPS31, MRPS33, MRPS35, MRPS5, MRPS6, MRPS7, MT-ATP6, MT-CO1, MT-CO2, MT-CYB, MTA2, MTOR, MTRR, MTX2, MYLK, MYO5A, NAA38, NCAPD2, NCAPG, NCAPH, NCKAP1, NCOR1, NDC80, NDEL1, NDUFA9, NDUFAB1, NDUFAF1, NDUFAF3, NDUFAF5, NDUFB1, NDUFB3, NDUFB6, NDUFB8, NDUFB9, NDUFS2, NDUFS3, NDUFS4, NDUFS8, NDUFV2, NDUFV3, NECAP1, NECAP2, NEDD8, NEK9, NEU1, NF2, NFKBIA, NFKBIB, NFRKB, NMD3, NOP14, NOP2, NOP56, NRAS, NRBF2, NSF, NUBP1, NUF2, NUMB, NUP107, NUP155, NUP214, NUP85, NUP88, NUP98, NUSAP1, PABPC1, PAF1, PAFAH1B1, PBRM1, PCK2, PCNT, PDPK1, PDZD11, PEF1, PFDN6, PGAM1, PHC3, PHKG2, PICK1, PIGT, PIH1D1, PIK3CB, PIK3R1, PIK3R2, PIP5K1A, PKM, PKMYT1, PKN2, PLCB1, PLK1, PLOD3, PLRG1, PML, POLD1, POLD2, POLD4, POLR1B, POLR2D, POLR2F, POLR2G, POLR2H, POLR2I, POLR2J, POLR2K, POLR2L, POLR3B, POLR3E, POLR3F, POP7, PPIE, PPIF, PPP1R10, PPP1R3D, PPP2R1B, PPP2R2C, PPP2R5C, PPP3CA, PPP4R2, PPP4R3A, PPP5C, PREB, PRIM2, PRKAG1, PRKCA, PRKCQ, PRPF19, PRPF4, PRPF8, PRPS2, PRPSAP1, PRPSAP2, PSMA4, PSMB1, PSMB2, PSMB4, PSMB5, PSMB6, PSMB9, PSMC5, PSMD1, PSMD11, PSMD12, PSMD13, PSMD14, PSMD2, PSMD4, PSMD5, PSMD6, PSMD7, PSMD8, PSME3, PSME4, PSMG4, PTBP1, PTCD3, PTPA, PXN, QARS1, RAB11A, RAB27A, RAB32, RAB5A, RAB8B, RACGAP1, RACK1, RANBP10, RANBP9, RARS1, RASA1, RB1, RBM28, RBM8A, RBMX, RBX1, REL, RELA, REPS1, RFC3, RFC4, RFC5, RHOC, RIOK2, RMI1, RNF2, ROCK1, RPAP3, RPL10A, RPL11, RPL13, RPL14, RPL15, RPL18, RPL18A, RPL19, RPL21, RPL22, RPL23, RPL23A, RPL24, RPL26, RPL27, RPL27A, RPL28, RPL29, RPL3, RPL30, RPL31, RPL32, RPL34, RPL35, RPL36, RPL36AL, RPL37, RPL37A, RPL38, RPL3L, RPL4, RPL5, RPL6, RPL7, RPL7A, RPL8, RPL9, RPLP0, RPP30, RPS10, RPS11, RPS12, RPS13, RPS14, RPS15, RPS15A, RPS18, RPS19, RPS2, RPS20, RPS23, RPS24, RPS25, RPS26, RPS27A, RPS27L, RPS29, RPS3, RPS3A, RPS4X, RPS5, RPS6, RPS6KA3, RPS6KB1, RPS8, RPS9, RPSA, RRAGB, RRAGC, RRAGD, RRS1, RSL1D1, RTCA, RUVBL1, SAP18, SAR1B, SC5D, SDC3, SDC4, SDE2, SEC13, SEC24B, SEC24D, SEC61A1, SEC61B, SEC62, SECISBP2, SERPINH1, SF3B1, SF3B3, SF3B5, SF3B6, SGPP1, SGTA, SHARPIN, SHOC2, SIN3A, SKA1, SKIC2, SKIC8, SLBP, SLC16A3, SLC25A5, SLC38A9, SMAD4, SMARCC1, SMARCD1, SMC2, SMC3, SMC4, SMG8, SMN1, SNRNP200, SNRNP70, SNRPD1, SNRPD3, SNU13, SNX9, SORT1, SPAG5, SPAG9, SPDL1, SPTBN4, SQLE, SRRM1, SRSF6, SSR1, SSR3, SSRP1, STAT2, STAT3, STAT5A, STIP1, STK11, STK3, STRIP1, SUCLG1, SUMO1, SUPT4H1, SUPT5H, SUPT6H, SUZ12, SYK, SYNRG, SYTL4, SYVN1, TAB2, TACC3, TAF6, TAF6L, TCF3, TCIRG1, TCP1, TELO2, TFRC, TGFBR1, TIMM10, TIMM23, TIMM8A, TIPIN, TKTL2, TM7SF2, TMED2, TMED4, TMED5, TMED9, TNPO1, TNRC6A, TOP2A, TOR1A, TOR1AIP1, TOR1AIP2, TP53BP1, TP53RK, TPI1, TPX2, TRAPPC8, TRIM28, TRIP4, TRMT11, TSC2, TTC4, TTI2, TUBB4B, TXN2, TXNRD2, UBA52, UBC, UBE2C, UBE2D2, UBE2J1, UBE2K, UBE2L3, UBE2L6, UBE2M, UBE2S, UBE2V1, UBL4A, UBQLN1, UBXN7, UMPS, UPF1, UPF2, UPF3B, UPRT, UQCC2, UQCR10, UQCRB, UQCRC2, UQCRFS1, UQCRH, UQCRQ, USE1, USP10, USP19, UTP14A, UTP18, UTP3, VAMP2, VAMP7, VAPB, VDAC1, VDAC2, VDAC3, VIM, VIRMA, VPS25, VPS35, VPS52, VPS53, VPS72, VTA1, VTI1A, WASHC5, WDR12, WDR44, WDR5, WDR77, WDR82, WIPI2, XAB2, XIAP, XPO1, XPOT, XRCC4, XRN2, YARS1, YIPF6, YJU2, YWHAE, YWHAZ, ZMIZ1, ZWINT

Column: mmc3.xlsx-HSP90_clients-Unnamed_1
Caption: Supplemental Table S3
Genes (175): ABAT, ABR, ACADVL, ACLY, ACO1, ACOT11, ACOT9, ACOX3, ADISSP, ADSS2, AGK, AIDA, ALDH5A1, AMPD2, ANXA4, AP3M1, APMAP, APRT, ARF5, ARHGAP1, ARHGEF7, ARMC8, ARMCX3, ASMTL, ASNS, ASS1, ATL3, ATP13A1, ATP2B2, ATP5F1A, BCAT2, BLM, BPNT1, BZW1, C17orf75, CAPN1, CBS, CCT7, CDC16, CLPTM1, CMBL, COPB1, CRYZ, CRYZL1, CS, CUL1, CUL4B, CYB5R1, CYB5R3, D2HGDH, DAGLB, DCAF7, DCXR, DHODH, DHPS, DPH2, DTYMK, DUT, DYNC1H1, DYSF, ECPAS, EIF2B4, EIF3B, ENO3, ESD, FASN, FBXO22, G6PD, GCDH, GDI2, GEMIN4, GET4, GFPT1, GLB1, GNA11, GNAI2, GPI, GPX4, GSTO1, HAGH, HEXB, HINT3, IFT22, IPO7, IPO9, ISCA1, KARS1, KDM4A, L2HGDH, LNPK, LTA4H, LYPLA1, MAIP1, MAP1S, MDH1, ME1, MEMO1, MICU2, MRPS27, MTARC1, MVD, MVP, NAGK, NAMPT, NAPB, NCAPG, NDUFAB1, NIPSNAP1, NSF, NT5DC1, NT5DC2, NTMT1, PAFAH1B3, PARVA, PCLAF, PDPK1, PDXK, PGD, PGM3, PIK3C2A, PLD3, PMPCA, POLR3A, PPA2, PPP3CB, PREB, PRKACA, PRMT6, PRPS1, PSMD13, PSMD8, PSMG2, PTER, PUS7, PYGB, QTRT2, RAB11B, RAB18, RAB7A, RDH14, RPL9, RPS6KA1, RRM1, SCP2, SERPINB6, SHMT2, SLC25A10, SLC33A1, SLC38A1, SMS, SORD, SQLE, SRGAP1, SRM, SUCO, TACO1, TAPBPL, TARS2, THUMPD3, TM7SF3, TMED2, TPMT, TPP2, TRAPPC4, TRMT10C, TWF1, UEVLD, UGP2, UMPS, USP16, VANGL1, VPS13B, VPS29, VPS35, XPO5

Column: mmc3.xlsx-Chaperones-Unnamed_1
Caption: Supplemental Table S3
Genes (133): AHSA1, AIP, BAG1, BAG2, BAG3, BAG4, BAG5, BAG6, BCS1L, CALR, CANX, CCT2, CCT3, CCT4, CCT5, CCT6A, CCT7, CCT8, CDC37, CDC37L1, CHORDC1, CLGN, CLPB, CLPX, DNAJA1, DNAJA2, DNAJA3, DNAJA4, DNAJB1, DNAJB12, DNAJB14, DNAJB2, DNAJB6, DNAJC1, DNAJC10, DNAJC11, DNAJC12, DNAJC13, DNAJC14, DNAJC15, DNAJC16, DNAJC17, DNAJC19, DNAJC2, DNAJC21, DNAJC3, DNAJC30, DNAJC7, DNAJC8, DNAJC9, EDEM3, ERP44, FKBP10, FKBP11, FKBP14, FKBP15, FKBP1A, FKBP2, FKBP3, FKBP4, FKBP5, FKBP8, FKBP9, FKBPL, GAK, GRPEL1, HSCB, HSP90AA1, HSP90AB1, HSP90B1, HSPA13, HSPA14, HSPA1B, HSPA1L, HSPA2, HSPA4, HSPA4L, HSPA5, HSPA6, HSPA8, HSPA9, HSPB1, HSPB8, HSPBP1, HSPD1, HSPH1, HYOU1, IFT25, NUDC, PDIA3, PDIA4, PDIA5, PDIA6, PDRG1, PFDN1, PFDN2, PFDN4, PFDN5, PFDN6, PHB1, PHB2, PIH1D1, PPIA, PPIB, PPID, PPP5C, PTGES3, RPAP3, RUVBL1, RUVBL2, SEC63, SERPINH1, SGTA, ST13, STIP1, STUB1, SUGT1, TCP1, TMX1, TMX2, TMX3, TOMM34, TRAP1, TSC1, TTC4, TTC5, TXNDC11, TXNDC12, TXNDC5, TXNRD1, UNC45A, URI1, VBP1
